Source: Rummagene, which extracts columns of genes from supplementary tables. Genes are given as human symbols even where the study used another organism, and not in the table's order.

Genes (12): GAPDH, IL1RAP, IL17A, IL2, FOXP3, IL4, RORC, IL13, IFNG, IL5, GATA3, IL1B
Column: 13223_2024_876_MOESM1_ESM.docx-0-Gene

Paper: PMC10870654
